Gene lists read by software from the paper's tables and supplementary files (Rummagene). Names were converted to human gene symbols, whatever the organism studied; row order is not kept.

Genes (12): EPHA5, CPLX2, FGF14, INSM1, SH3GL2, RGS7, SCGB1A1, THBS4, KCNH6, ST18, DPEP1, SLITRK1
Column: WJG-25-6890.nxml--Common_genes
Caption: four stages of esophageal cancer in the TCGA database. Based on analysis of phase **1**  Differential expression of 13 common genes in four different stages of esophageal cancerlogFCCPLX2DPEP1EPHA5FGF14INSM1KCNH6LOC100506136RGS7SCGB1A1SH3GL2SLITRK1ST18THBS4

Paper: PMC6938725
